Gene lists read by software from the paper's tables and supplementary files (Rummagene). Names were converted to human gene symbols, whatever the organism studied; row order is not kept.

Genes (6): ATF3, CYBB, GAPDH, MMP9, NOX4, XDH
Column: 12974_2022_Article_2615.nxml--Target
Caption: Biosystems according to the manufacturer´s instructions. Afterwards, RNA concentrations were quantified with a NanoDrop ND-**1**  List of used TaqMan® gene expression assaysATF3cFOSGAPDHiNOSMMP9NFATc3NFATc4NOX2NOX4XDH

Paper: PMC9552419
